Paper: PMC2909403
Gene lists read by software from the paper's tables and supplementary files (Rummagene). Names were converted to human gene symbols, whatever the organism studied; row order is not kept.

Column: v2.xml-Table_1-Sensor
Genes (7): DHX58, IFIH1, RIGI, TLR3, TLR7, TLR8, TLR9
